Paper: PMC5412506
Source: Rummagene, which extracts columns of genes from supplementary tables. Genes are given as human symbols even where the study used another organism, and not in the table's order.

Column: v1.xml-Table_2-Gene
Genes (6): CREB3L1 EGFR NSD1 TP53 TPR TSC2
